Paper: PMC9530910
Source: Rummagene, which extracts columns of genes from supplementary tables. Genes are given as human symbols even where the study used another organism, and not in the table's order.

Column: Table_2.DOCX-0-
Caption: among hybrid parents, hybrid female parent lost one located on chromosome 3 (Figure 1A; **Supplementary Table S2**)  Click here for additional data file
Genes (5): ALKBH2, FTO, ALKBH6, ALKBH8, ALKBH1
